Paper: PMC12715722
Source: Rummagene, which extracts columns of genes from supplementary tables. Genes are given as human symbols even where the study used another organism, and not in the table's order.

Column: v1.xml-Table_2-Gene
Genes (26): LY6G6F DXO NOTCH4 TSBP1 C4B_2 SLC44A4 AGPAT1 WHR1 PPT2 IER3 FKBPL HLA-DRB1 TNXB KIF22 LSM2 C4B EGFL8 EHMT2 TMEM121B DDX39B C4A DBR1 ATF6B MPIG6B PLEKHG2 PRKRA

Column: v1.xml-Table_3-Gene; v1.xml-Table_3-Common_with_Differentially_expressed_genes_in_skin
Genes (6): ISG15 IFI44L GLIS2 FCGR3A IYD XAF1
